Paper: PMC8897925 (part 1 of 3)
Source: Rummagene, which extracts columns of genes from supplementary tables. Genes are given as human symbols even where the study used another organism, and not in the table's order.

Column: 13072_2022_440_MOESM10_ESM.xlsx-S6H_GOBio_Fib_demethylated_prom-Genes
Caption: control, hypoxia, and regulation of transcription (Additional file 3: Figure S3A, B, Additional file **10**)  Additional file 10: Table S6. Enrichr outputs of MSigDB Hallmark pathways (A, C, E, G) and GO biological processes (B, D, F, H) significantly associated with differentially expressed genes containing differentially methylated promoters and/or gene bodies. A, B Epithelial cell preferred genes with increased average promoter and genebody mCG methylation levels in fiber cells. C, D Fiber cell preferred genes with decreased average promoter and genebody mCG methylation levels in fiber cells. E, F Epithelial cell preferred genes with increased average promoter mCG methylation levels in fiber cells. G, H Fiber cell preferred genes with decreased average promoter mCG methylation levels in fiber cells
Genes (20): BASP1, CDK6, CORO1C, CRCP, CRYBA4, CUX2, ERMN, LMOD2, MAP2K6, MIMS2, NFKBIA, NINJ2, RASSF10, SLC25A17, SLC41A1, SOX2, SPTBN1, STAT4, TPST1, VSIG1

Column: 13072_2022_440_MOESM15_ESM.xlsx-TableS11_Lens-associated_genes-Gene_Symbol
Caption: for specialized lens functions including lens cell structure, homeostasis and cell signaling (Additional file **15**)  Additional file 15: Table S11. Genes with established lens functions or associations with cataracts that are differentially expressed and contain differentially methylated regions between lens epithelial and fiber cells
Genes (110): ADAMTS10, ADAMTS17, AFF1, ARID1B, ATF3, ATF4, ATP6V1A, AXL, BAIAP2, BASP1, BBS4, BCL2, BCL9L, BCOR, BFSP1, BFSP2, BLM, BMP2, CA2, CACNA1C, CADM1, CAPN15, CAPZA1, CARHSP1, CASZ1, CCDC102A, CCN1, CCND1, CDH11, CDKL5, CHRDL1, CLIC5, COL4A2, CRIM1, CRYBA1, CRYBA4, CRYBB1, CRYBB2, CRYBB3, CRYGN, DMD, DOCK5, E2F1, EDNRB, EFNA5, EPHA4, EYA1, FGFR2, FGFR3, FOXP1, GHR, GLI2, GLRX, GLS2, GNAS, GPR161, HDAC1, HES5, HEY1, HIF1A, HIPK1, HIPK2, HSF4, HSPB1, LEF1, LOXL1, MEIS1, MSRA, MSRB1, MVK, NHS, NIN, NKD1, NOTCH1, NOTCH2, NRCAM, OLFM3, P3H2, PANK4, PAX6, PLK3, POLG, POU2F1, PPL, RBM24, RYBP, SALL1, SDC4, SHROOM3, SKI, SLC23A2, SLC2A1, SMAD1, SMAD3, SMAD6, SMO, SOX2, SPRED2, SPRY1, SPRY2, SRC, STAT3, TENM3, TET1, TFAP2A, TGFB2, TP53INP1, VEGFA, WNT5B, YAP1

Column: 13072_2022_440_MOESM15_ESM.xlsx-TableS11_Lens-associated_genes-Alternate_Gene_Symbol
Genes (5): BFSP2, GLS, SLC23A2, TYRO3, ZEB2

Column: 13072_2022_440_MOESM14_ESM.xlsx-S10A_Demethyl_Fiber_TFtargets-Motif_Gene_Symbol; 13072_2022_440_MOESM13_ESM.xlsx-S9B_Demethyl_FibDMRs-motif_symbol
Caption: epithelial cells. Thus, both SOX2, and its predicted target fiber cell genes (Additional file **14**)  Additional file 14: Table S10. Target binding sites of enriched transcription factor binding motifs along with corresponding methylation changes and gene expression changes. Target binding sites of enriched transcription factor motifs from demethylated DMRs of Fiber cell genes (A), and from methylated DMRs of Epithelial cell genes (B)
Genes (9): BACH2, MAFF, MAFG, MAFK, MEF2A, MEF2D, NFAT5, NFATC1, NFATC3

Column: 13072_2022_440_MOESM14_ESM.xlsx-S10A_Demethyl_Fiber_TFtargets-Gene_Symbol
Genes (97): ANKIB1, ASAP1, ATP6V0A1, ATP6V1A, B3GNT5, BASP1, BFSP1, BFSP2, CASTOR2, CCM2, CDH4, CDK6, CDS1, CEP41, CPEB3, CRCP, CRYBA4, CRYBB1, CTIF, CTNNA3, CUX2, DAP3, DHRS11, DRC3, DYNC1I1, EDNRB, EFR3B, EPB41, ERMN, FAM222A, FASTKD4, GLI2, GLS, GRIN2A, GYPC, HSF4, ITPK1, KTN1, LARS2, LMOD2, LRRC8C, LYRM1, MAP2K6, MCF2L2, MGRN1, MRPS7, MVK, NAA25, NCKIPSD, NFKBIA, NINJ2, NRBP2, NRCAM, PDZD2, PDZRN4, PGM1, PHETA1, PKP1, PKP4, PMP22, PPP2R2C, PRICKLE2, PRKAR2B, RANGAP1, RBM24, RBM38, RCAN2, RSPO1, RTN4R, RUBCNL, SALL1, SDK1, SDK2, SESN1, SFXN1, SLC25A17, SLC25A22, SNCG, SNPH, SOX13, SOX2, SPTBN1, SPTSSA, SPTY2D1, STAT4, SUCO, TBC1D22B, TIPRL, TMCC2, TMTC2, TPST1, TTC28, TTYH2, UBE2O, UBTD2, WDR45B, WDR54

Column: 13072_2022_440_MOESM14_ESM.xlsx-S10B_Methyl_Epi_TFtargets-Motif_Gene_Symbol; 13072_2022_440_MOESM13_ESM.xlsx-S9A_Methyl_EpiDMRs-motif_symbol
Genes (41): BHLHE40, CLOCK, CREB3L1, E2F6, FOXK1, FOXK2, FOXP1, FOXP2, HESX1, HEY1, HEY2, HIC2, HIF1A, LEF1, MAX, MEF2A, MEF2D, MLX, MNT, MSX1, MXI1, MYC, MYCN, NFAT5, NFATC1, NFATC3, RBPJ, RREB1, SP1, SP2, STAT1, STAT3, TBP, TCF3, TCF7L2, TEAD1, TEAD3, TEAD4, TFAP4, THAP1, ZNF384

Column: 13072_2022_440_MOESM14_ESM.xlsx-S10B_Methyl_Epi_TFtargets-Gene_Symbol
Genes (703): AADAC, AATF, ABCA2, ACSF2, ACSL4, ACVR2A, ADAMTS10, ADAMTS13, ADAMTS14, ADAMTS17, ADAMTS3, ADAMTS5, ADAMTS8, ADGRB1, ADGRD2, ADGRG1, ADPGK, ADPRHL1, ADPRS, ADSS2, AEBP1, AFF1, AFF2, AGBL1, AGO1, AGRN, AHDC1, AKAP9, ALDH18A1, ALDH4A1, ALPL, AMOTL2, ANGPTL4, ANKRD6, ANKRD9, ANO5, ANPEP, APCDD1, APPL2, ARHGAP19, ARHGAP39, ARHGEF12, ARHGEF17, ARHGEF9, ARID1B, ARPP21, ASAP3, ASTN2, ASXL1, ATXN1, AUTS2, AXL, B3GAT2, B4GALT1, BAIAP2, BARD1, BBS4, BCL10, BCL11A, BCL2, BCL2L11, BCL6, BCL9L, BCOR, BCR, BEGAIN, BICD2, BID, BLM, BLTP3A, BOC, BSN, BTBD6, C1QTNF2, CA2, CA6, CABLES1, CACHD1, CACNA2D2, CACNA2D3, CADM1, CADM3, CAMK1D, CAMKK2, CAPN11, CAPN15, CASKIN2, CASTOR1, CASZ1, CCAR1, CCDC102A, CCDC12, CCDC3, CCDC92, CCN1, CCND1, CD81, CDH11, CDK14, CDK15, CDKL5, CDON, CECR2, CELF2, CELF5, CENPM, CENPP, CEP95, CERCAM, CGAS, CHN1, CHPF, CHRAC1, CHRD, CHRDL1, CHST11, CHST3, CISH, CLIC3, CLMP, CLSTN3, CNST, CNTFR, COL27A1, COL4A2, COLEC12, COLGALT2, CPA6, CPZ, CRACR2B, CREB3L1, CREB3L2, CREBBP, CRIM1, CRISPLD2, CRYBB2, CSMD2, CSNK1E, CSNK1G1, CSRNP1, CSRP2, CTBP1, CTSH, CUX1, CYP11A1, CYP1A1, CYP26B1, CYTH1, DAAM1, DAGLA, DDAH1, DDR1, DDR2, DDX11, DENND11, DGKZ, DHRS7, DIP2C, DISC1, DLGAP1, DMRTA2, DOC2B, DPF3, DTNA, DUSP14, E2F1, ECE1, ECRG4, EFNA5, EHMT1, ELP3, EMILIN2, EMILIN3, EML1, EML4, ENGASE, ENO1, ENPP6, EP300, EPB41L3, EPB41L4A, EPB41L5, EPHA4, EPHB2, ERBB2, ESPL1, ETNK2, EXTL1, EYA1, EYA4, FAM110C, FAM171A1, FAM43A, FANCM, FARP1, FBN3, FBXL18, FBXO45, FGD3, FGD6, FGF13, FGFR2, FGFR3, FGFRL1, FHL3, FKBP10, FMN2, FNDC3B, FOSL2, FOXO1, FOXO3, FOXP1, FRMD4B, FRMD7, FRMPD4, FRY, FSTL1, FZD2, FZD7, GAB2, GALNS, GALNT16, GALNT17, GALNT18, GCH1, GEM, GEMIN6, GHR, GINS2, GLG1, GM2A, GNB1, GNB5, GNG2, GPC1, GPC4, GREM2, GRIA1, GRIK4, GRK3, GRM4, GSDME, H2AZ2, HDAC1, HDAC4, HDAC7, HEBP2, HES5, HEY1, HEYL, HIF1A, HIP1, HIPK1, HIPK2, HIVEP3, HKDC1, HLF, HMGA2, HNRNPA1, HS6ST1, HSP90AB1, HSPA5, HSPB2, HTR4, IFFO2, IFT140, IFT81, IGDCC4, IGFBP7, IGSF3, IKZF2, IL11RA, IL17RD, IL1RAPL2, ILKAP, IMMP1L, IMPA2, INO80D, IPMK, IRS1, ISLR, ISM1, ISM2, ISYNA1, ITM2C, ITPKA, ITPKB, ITPR1, ITPRIPL2, JAG2, JAZF1, JMJD1C, KANK1, KCND3, KCNQ4, KCNT1, KDM2B, KHDRBS1, KIAA0586, KIF13B, KIF18B, KIF21B, KIRREL1, KLHL14, KLHL18, KLHL3, KRT19, LAMA3, LAMP5, LANCL3, LCK, LDHA, LDLRAD3, LEF1, LGALSL, LGR5, LHFPL2, LIG3, LIMS1, LIPG, LMCD1, LMTK1, LOXL1, LPP, LRBA, LRCH3, LRIG1, LRIG2, LRIG3, LRP1, LRP2, LRRC31, LRRC38, MAB21L4, MAGI1, MAML2, MAML3, MAP4K3, MAP4K4, MATCAP1, MCAM, MDGA2, MDK, MECOM, MEIS1, MEX3B, MFGE8, MGP, MID1, MINDY4, MMD, MOB3C, MPPE1, MPRIP, MSI2, MST1, MSX1, MTCL2, MTMR10, MTMR3, MTSS2, MXRA7, MXRA8, MYCBPAP, MYL9, MYLK, MYO5A, MYO5C, MYOC, MYRF, NAB1, NAIF1, NANOS1, NAV1, NAV2, NAV3, NBEAL2, NBL1, NCAM1, NCAPG, NCK1, NCKAP5, NCMAP, NECTIN3, NEK8, NEMP2, NEO1, NET1, NEURL1, NFATC1, NFIB, NHERF2, NIN, NKD1, NLGN3, NOS1AP, NOTCH1, NOTCH2, NPAS3, NPR3, NR3C1, NR6A1, NRIP3, NSG2, NTN3, NTN4, NTRK3, NUMA1, NUP214, OGN, OLFML2A, OLFML3, OMG, OSBPL3, P2RY14, P3H2, P3H4, PACS1, PAK1, PAK5, PANK4, PAPPA, PARD3B, PARD6G, PAX6, PAXIP1, PCBP3, PCDH1, PCDH19, PCDHAC1, PDE10A, PDGFRL, PDIA5, PDIA6, PDLIM7, PFKFB4, PFKM, PHACTR1, PHF2, PHIP, PHLDB1, PHLPP1, PIANP, PID1, PLA2G10, PLCB1, PLCD1, PLCE1, PLCG2, PLD1, PLEKHA6, PLEKHO1, PLOD2, PLPPR5, PLXNA2, PLXNB1, PLXNB2, PLXNC1, PLXND1, PMEPA1, PODXL2, POLD3, POLG, POU2F1, PPFIBP1, PPM1K, PPP1R16B, PPP1R9B, PRDM11, PRIM1, PRKAA2, PRKCA, PRKCD, PROCR, PRR5, PSD2, PTCH2, PTGER3, PTGS1, PTP4A3, PTPRF, PTPRG, PTPRJ, PTPRS, PTPRZ1, PXDNL, QSOX1, QTMAN, R3HCC1L, R3HDML, RAD51B, RARG, RASAL2, RASGEF1C, RASGRF1, RASL11B, RASSF3, RBFOX2, RBL1, RBM15, RBM26, RBP5, RCOR1, RDH10, RELN, RFWD3, RGMA, RGS10, RGS3, RHBDF1, RIPOR1, RND3, RNF169, RNF43, ROR1, RREB1, RSF1, RXRA, SACK1G, SAMD11, SAMD12, SATB1, SCRT2, SCUBE3, SDC4, SDCBP, SEMA3F, SEMA3G, SEMA4B, SEMA5B, SEMA6D, SEPHS1, SEPTIN11, SEPTIN9, SERPING1, SERPINH1, SETBP1, SETD2, SGCD, SGIP1, SGSM1, SH3BGRL, SH3PXD2A, SH3PXD2B, SH3RF1, SH3RF3, SHF, SHISA2, SHROOM3, SHROOM4, SIX4, SKI, SLC13A3, SLC16A1, SLC16A5, SLC17A5, SLC23A2, SLC25A26, SLC26A7, SLC2A1, SLC2A10, SLC2A12, SLC2A5, SLC35F1, SLC38A1, SLC38A10, SLC38A2, SLC38A3, SLC39A14, SLC4A11, SLC6A6, SLC6A9, SLC7A2, SLC7A5, SLCO3A1, SLIT2, SLIT3, SMAD1, SMAD3, SMAD6, SMARCD2, SMC4, SMO, SMTN, SMYD3, SNED1, SNX16, SNX25, SOBP, SOCS3, SOCS5, SORCS2, SORL1, SOWAHC, SOX5, SPARCL1, SPRED2, SPRY1, SRC, SRSF5, SS18L1, SSTR3, ST3GAL5, ST3GAL6, ST7, STIM2, STRA6, SUN2, SWAP70, SYDE2, SYT6, SYT7, TADA2A, TAFA3, TAGLN, TASOR2, TBL1X, TCF3, TCF7L1, TCF7L2, TEF, TEKT2, TENM2, TENM3, TFAP2A, TFAP2C, TGFB2, THBS1, THSD7B, TINAGL1, TJP3, TKT, TLE2, TLE5, TLL1, TLN1, TMC6, TMEM108, TMEM150C, TMEM178B, TMPO, TNC, TNFRSF1A, TNFSF10, TNIK, TNK2, TOGARAM1, TOP2A, TP53INP1, TP53RK, TRAF4, TRIL, TRIM9, TRIP4, TRPM1, TSC22D1, TSHZ3, TSPAN18, TSPAN4, TTC7A, TTLL11, TTPAL, TUBA3E, UBA7, UBE2T, UNC5A, USP36, USP43, USP44, USP53, UTS2R, VANGL1, VANGL2, VAPA, VASN, VAV2, VEGFA, VIPR1, VSTM2L, VWA5B2, WDR31, WDR76, WFIKKN1, WHRN, WIPF1, WNT2B, XYLT1, YAP1, ZBTB39, ZC3H13, ZFHX3, ZMYND8, ZNF362, ZNF385C, ZNF423, ZNF462, ZNF488, ZNF521, ZNF536, ZNF609, ZNF710, ZNHIT6, ZNRF2

Column: 13072_2022_440_MOESM14_ESM.xlsx-S10B_Methyl_Epi_TFtargets-Alternate_Gene_Symbol; 13072_2022_440_MOESM9_ESM.xlsx-S5A_Epi_Methyl_Genebod_Promo-Alternate_Gene_Symbol
Genes (23): CASTOR1, DENND11, ECE1, ECRG4, GALNT17, H2AZ2, HES4, HMGA2, KIRREL1, KRT24, MINDY4, MTSS2, NCK2, NFIA, NFIC, PLXNB3, SEPTIN11, SEPTIN9, SLC23A2, ST3GAL5, TAAR9, TYRO3, ZEB2

Column: 13072_2022_440_MOESM12_ESM.xlsx-S8A_promoter_and_genebody-Gene_Symbol
Caption: and RNAseq data comparing lens epithelial cells and fiber cells during lens differentiation, revealed **12**  Additional file 12: Table S8. Differentially methylated mCG regions that are at least partially contained within open chromatin regions at A promoters and genebodies of differentially expressed genes, or B only promoters of differentially expressed genes
Genes (762): AADAC, AATF, ABCA2, ACSF2, ACSL1, ACSL4, ACTN1, ACVR2A, ADAMTS10, ADAMTS13, ADAMTS14, ADAMTS17, ADAMTS3, ADAMTS5, ADAMTS8, ADCY5, ADGRD2, ADGRG1, ADGRL2, ADGRL3, ADIPOR1, ADPGK, ADPRHL1, ADSS1, ADSS2, AFF1, AFF2, AGAP3, AGBL1, AGRN, AHDC1, AKAP10, ALDH4A1, ALPL, AMOTL1, AMOTL2, ANK2, ANKIB1, ANKRD6, ANO5, APBB1IP, ARHGAP19, ARHGAP31, ARHGEF12, ARHGEF17, ARHGEF37, ARHGEF9, ARID1B, ARID3A, ARPP21, ARSG, ASAP1, ASCC1, ASIC4, ASTN2, ASXL1, ATL1, ATOH8, ATP11C, ATP6V0A1, ATP8A2, ATXN1, ATXN7, AUTS2, B3GNT5, B4GALT1, BAIAP2, BARD1, BASP1, BBS4, BCL10, BCL11A, BCL2, BCL9L, BCLAF1, BCOR, BFSP1, BFSP2, BID, BLM, BLTP3A, BNC2, BOC, BSN, BTBD6, C1QTNF2, C1orf21, CA2, CA6, CACHD1, CACNA1C, CACNA2D2, CACNA2D3, CADM1, CADPS2, CAMK1D, CAMK2D, CAPN11, CAPN15, CAPZB, CARHSP1, CASKIN2, CASTOR2, CASZ1, CCDC102A, CCDC12, CCDC3, CCDC92, CCN1, CCND1, CCNY, CD81, CDC20, CDH11, CDH13, CDK15, CDK6, CDKL1, CDKL5, CDON, CDS1, CECR2, CELF2, CENPM, CENPP, CEP170, CEP41, CEP95, CERCAM, CFAP20DC, CFAP410, CGAS, CHLSN, CHN1, CHPF, CHRAC1, CHRDL1, CHST11, CHST3, CHSY1, CISH, CLIC3, CLMP, CLSTN3, CMIP, CNST, CNTF, CNTFR, COBL, COL26A1, COL27A1, COLEC12, CPA6, CPEB3, CRCP, CREB3L2, CREBBP, CRISPLD2, CRYBA4, CRYBB1, CRYBB2, CRYBB3, CRYGN, CSMD2, CSNK1G1, CSRP2, CTBP1, CTIF, CTNNA3, CTSA, CUX1, CXXC4, CYP11A1, CYP1A1, CYRIB, CYTH1, DAAM1, DACT1, DCLK1, DDAH1, DDHD1, DDR1, DDR2, DDX11, DENND11, DENND1A, DENND2B, DGCR2, DGKQ, DGKZ, DIP2C, DISC1, DLGAP1, DMD, DMRTA2, DNALI1, DOC2B, DOCK1, DPF3, DRC3, DTNA, DYNC1I1, DYSF, EBF1, ECE1, ECRG4, EFNA5, EFR3B, EHMT1, EIF1, ELP3, EMILIN2, EML1, EML4, ENPP6, EPB41, EPB41L3, EPB41L5, EPHA4, EPHB2, ERMN, ETNK2, EXTL1, EYA1, FAM110C, FAM171A1, FANCM, FARP1, FASTK, FASTKD4, FBN3, FBXL18, FBXO34, FBXO45, FGD3, FGF13, FGFR2, FGFR3, FGFRL1, FHL3, FLT4, FMN1, FNDC3B, FOSL2, FOXO3, FOXP1, FRMD7, FRMPD4, FRY, FSTL1, FZD2, GAB2, GABRP, GALNS, GALNT17, GALNT18, GCH1, GDI1, GEM, GEMIN6, GHR, GLG1, GLI2, GLRX, GLS, GM2A, GNAO1, GNAS, GNB1, GNB5, GPC1, GPC4, GPR160, GPR161, GPR37, GREM2, GRIA1, GRIK3, GRIN2A, GRIN2B, GRK3, GRM4, GRM8, GRPEL2, GSDME, GYPC, HADHA, HDAC1, HDAC4, HES5, HEY1, HIPK1, HIPK2, HKDC1, HLF, HMGA2, HS6ST1, HSF4, HSPA5, HSPB1, HSPB2, HTR4, IFFO2, IFT140, IGDCC4, IGFBP7, IGSF3, IGSF9B, IL11RA, IL17RD, IL1RAPL2, ILKAP, IMMP1L, IMPA2, INPP4B, INPP5A, IPMK, IRS1, ISLR, ISM1, ISM2, ISYNA1, ITM2C, ITPK1, ITPKB, ITPR1, ITSN1, JAG2, JAZF1, JMJD1C, KANK1, KCNC2, KCND3, KCNQ4, KCNT1, KCTD1, KDM2B, KHDRBS1, KIAA1549, KIF13B, KIF1A, KIF21A, KIRREL1, KLHL18, KLHL3, KRT19, KTN1, LAMA3, LAMA5, LAMB1, LAMP5, LARS2, LCK, LEF1, LGALSL, LGR5, LHFPL2, LIG3, LIMS1, LINGO1, LMCD1, LMO2, LMOD2, LMTK1, LPP, LRBA, LRCH3, LRIG1, LRIG2, LRIG3, LRP2, LRRC38, LSAMP, LTBP1, LYRM1, LZTR1, MAB21L4, MAGI1, MAML2, MAML3, MAP2, MAP2K6, MAPKAPK3, MCAM, MCF2L2, MCTP2, MDGA2, ME3, MEIS1, MFGE8, MFSD2B, MGP, MGRN1, MICOS13, MID1, MIMS2, MMD, MOB3C, MPPE1, MPPED2, MPRIP, MPV17L2, MRPL12, MRPS7, MSI2, MSRA, MSRB1, MST1, MTCL2, MTMR14, MTMR3, MTX2, MXRA7, MXRA8, MYCBPAP, MYL9, MYLK, MYO18A, MYO1E, MYO5A, MYO5C, MYOC, MYRF, NAA25, NAB1, NAV1, NAV2, NAV3, NBEAL2, NBL1, NCAPG, NCK1, NCKAP5, NCKIPSD, NEDD9, NEK8, NEMP2, NEO1, NET1, NFATC1, NFIB, NFKBIA, NHERF2, NHSL3, NIN, NINJ2, NKD1, NLGN3, NOS1AP, NOTCH1, NOTCH2, NPR3, NR3C1, NR6A1, NRARP, NRBP2, NRIP3, NSG2, NT5C2, NTN3, NTN4, NTNG2, NUMA1, NUP188, OCM2, OGN, OLFML2A, OLFML3, OSBP2, OTUD7B, P2RY14, P2RY4, PACS1, PAK5, PANK4, PAPPA, PARD6G, PAX5, PCDH1, PCDH19, PCDHAC1, PDE10A, PDGFRA, PDGFRL, PDLIM7, PDZD2, PDZRN4, PEF1, PFKFB4, PGM1, PHACTR1, PHC2, PHETA1, PHF2, PHIP, PHLDB1, PHLPP1, PIANP, PID1, PKP1, PKP4, PLA2G10, PLCB1, PLCD1, PLCE1, PLCG2, PLD1, PLEKHA2, PLEKHA6, PLEKHG1, PLOD2, PLXNA2, PLXNB1, PLXNB2, PLXND1, PM20D1, PMEPA1, PMP22, PNPLA7, POLD3, POMGNT2, POU2F1, PPFIBP1, PPL, PPM1K, PPP1R14C, PPP1R16B, PPP2R2C, PPRC1, PRICKLE2, PRKAA2, PRKAB2, PRKAR2B, PRKCA, PROCR, PRR5, PSD2, PTGER3, PTGS1, PTP4A3, PTPRF, PTPRG, PTPRM, PTPRO, PTPRS, PXDNL, PXK, QSOX1, R3HCC1L, RAD51B, RANBP10, RANGAP1, RAPGEF4, RASAL2, RASGEF1C, RASGRF1, RASSF10, RASSF3, RBFOX2, RBFOX3, RBL1, RBM24, RBM38, RBP5, RBPJL, RCAN2, RCOR1, RDH10, RELN, RFWD3, RGMA, RGS10, RHOBTB2, RIPOR1, RNF43, ROR1, RREB1, RTN4R, RUNX1T1, RXRA, RYBP, SACK1G, SAMD11, SASS6, SBK1, SCAPER, SCN2B, SCRT2, SCUBE3, SDC4, SDK1, SDK2, SEMA3F, SEMA3G, SEMA4B, SEMA5B, SEMA6D, SEPTIN11, SEPTIN9, SESN1, SEZ6L, SF3B3, SFXN1, SGIP1, SH2D5, SH3KBP1, SH3PXD2A, SH3PXD2B, SH3RF1, SH3RF3, SHF, SHISA2, SHROOM3, SHROOM4, SIVA1, SKI, SLC13A3, SLC16A5, SLC17A5, SLC1A2, SLC23A2, SLC25A17, SLC25A22, SLC25A26, SLC26A7, SLC2A1, SLC2A10, SLC2A12, SLC35F1, SLC38A1, SLC38A10, SLC38A2, SLC38A3, SLC41A1, SLC43A2, SLC6A6, SLC7A2, SLC7A5, SLIT3, SMAD1, SMAD3, SMAD6, SMARCD2, SMG6, SMPD3, SMYD3, SNCG, SNED1, SNX16, SOBP, SOCS3, SORCS2, SOWAHC, SOX13, SOX2, SOX5, SPART, SPOCK2, SPRED2, SPRY1, SPRY2, SPTBN1, SPTY2D1, SRC, ST3GAL2, ST6GAL1, ST8SIA5, STAM2, STAT3, STAT4, STIM2, STK35, STK38, STOX2, SUCO, SUN2, SWAP70, SYN3, SYT6, SZT2, TASOR2, TBC1D14, TBC1D22B, TBL1X, TCF3, TCF7L2, TCFL5, TECTA, TEKT3, TENM2, TENM3, TENM4, TET1, TEX264, TGFB2, THSD7B, TINAGL1, TIPRL, TKT, TLE5, TLL1, TMCC2, TMCC3, TMEM108, TMEM117, TMEM150C, TMEM171, TMEM178B, TNC, TNFRSF1A, TNIK, TNK2, TNS1, TOGARAM1, TOP2A, TP53RK, TPST1, TRAF4, TRIM9, TRIP4, TSC22D1, TSHZ3, TSPAN18, TTC7A, TTLL11, TTPAL, TTYH2, UBA7, UBE2O, UBTD2, UNC119, UNC5A, USP36, USP43, USP44, VAMP4, VASH2, VAV2, VEGFA, VIPR1, VSIG1, WASF2, WDR31, WDR76, WFIKKN1, WIPF2, WNT2B, WNT5B, WSCD1, WTIP, XIRP1, XYLT1, ZBTB46, ZC3H3, ZC4H2, ZFHX3, ZNF362, ZNF423, ZNF536, ZNF609, ZNF710, ZNRF2

Column: 13072_2022_440_MOESM12_ESM.xlsx-S8A_promoter_and_genebody-Alternate_Gene_Symbol
Genes (24): ADCY6, ADSS1, BFSP2, CYRIB, DENND11, ECE1, ECRG4, GABRQ, GALNT17, GDI2, GLS2, HES4, HMGA2, KIRREL1, KRT24, NCK2, NFIA, PHETA1, PLXNB3, SEPTIN11, SEPTIN9, SLC23A2, SPART, ZEB2

Column: 13072_2022_440_MOESM12_ESM.xlsx-S8B_promoter-Gene_Symbol
Genes (160): ACSL1, ACTN1, ADAMTS3, ADAMTS8, ADGRD2, AKAP10, ARHGAP19, ARHGAP31, ARHGEF9, ASCC1, ASIC4, BARD1, BASP1, BID, C1QTNF2, CACHD1, CACNA2D2, CAMK2D, CAPZB, CCDC102A, CCDC3, CCDC92, CD81, CDH11, CDK6, CENPM, CEP170, CEP95, CGAS, CHPF, CHRAC1, CHST3, CLIC3, CLSTN3, CNTFR, CRCP, CRYBA4, CRYBB1, CRYBB2, CTSA, CYP11A1, DDR1, DDR2, DGCR2, DGKZ, DNALI1, EIF1, ENPP6, ERMN, EYA1, FBXO45, FGD3, GEMIN6, GHR, GM2A, GNAO1, GPR161, HDAC1, HIPK2, HKDC1, HLF, HSF4, HSPA5, HSPB1, IFFO2, IGSF3, IL11RA, ILKAP, ISM1, ISYNA1, JAG2, KANK1, KCNQ4, LAMA3, LINGO1, LMOD2, LMTK1, MAP2K6, MICOS13, MIMS2, MOB3C, MSRA, MST1, MXRA8, MYCBPAP, MYL9, MYOC, NEMP2, NFKBIA, NHSL3, NINJ2, NOTCH2, NRARP, NUMA1, OCM2, PANK4, PDGFRA, PIANP, POU2F1, PPL, PPP1R16B, PRKAB2, PROCR, PTPRS, R3HCC1L, RASAL2, RASGRF1, RASSF10, RBL1, RBPJL, RIPOR1, SBK1, SCUBE3, SEMA5B, SLC16A5, SLC17A5, SLC25A17, SLC2A10, SLC35F1, SLC38A2, SLC38A3, SLC41A1, SLC6A6, SLC7A2, SMARCD2, SNED1, SORCS2, SPART, SPOCK2, SPRY1, SPTBN1, SRC, ST3GAL2, STAT4, STK38, STOX2, TCF3, TCFL5, TENM3, TET1, TINAGL1, TLL1, TMEM171, TNFRSF1A, TNK2, TOP2A, TP53RK, TPST1, UNC119, USP43, VAMP4, WASF2, WDR31, WDR76, WFIKKN1, WIPF2, WNT2B, WTIP, ZNF423, ZNF710

Column: 13072_2022_440_MOESM6_ESM.xlsx-Table_S2-Alternate_Gene_Symbol
Caption: are established regulators of major gene expression changes [8, 49, 50]. Our analysis identified 7**6**  Additional file 6: Table S2. Differentially methylated mCG regions between lens epithelial and fiber cells
Genes (80): ADCY6, ADSS1, ALDH1A3, ARMH3, BEND5, BFSP2, C6orf120, C6orf89, CASTOR1, CIB4, COP1, CYRIB, DENND11, ECE1, ECRG4, ELAPOR1, FGF18, FKBP1A, FKBP1B, GABRQ, GALNT17, GARRE1, GCLM, GDI2, GLOD4, GLS2, GRAMD2A, GRK2, H2AZ2, HES4, HMGA2, HMGN3, IARS1, INSYN1, ISG20, KIRREL1, KRT24, MAPK3, MARCHF3, MARCHF4, MINDY4, MRTFA, MTSS2, NCK2, NEXMIF, NFIA, NFIC, NIBAN2, NR1H3, NUDT16L1, OSGIN1, PDGFA, PHETA1, PKM, PKNOX2, PLXNB3, PPP1R12B, PRKN, RAB1B, RBM3, RBM5, RMC1, RPRD1B, SEPTIN11, SEPTIN8, SEPTIN9, SLC23A2, SPART, ST3GAL5, TAAR9, TAFA5, TEDC1, TGFB1I1, TMEM131L, TWNK, TYRO3, YJU2, ZBED1, ZBTB32, ZEB2

Column: 13072_2022_440_MOESM9_ESM.xlsx-S5A_Epi_Methyl_Genebod_Promo-Gene_Symbol
Caption: genes (log2FC > 0.4 or < − 0.4, and q < 0.05) (Additional file **9**)  Additional file 9: Table S5. Average change in mCG methylation level for all differentially methylated mCG regions mapped to A–D the promoters and genebodies of differentially expressed genes, or E–H only the promoters of differentially expressed genes. A, E Epithelial cell preferred genes with increased mCG methylation. B, F Fiber cell preferred genes with decreased mCG methylation. C, G Epithelial cell preferred genes with decreased mCG methylation. D, H Fiber cell preferred genes with increased mCG methylation
Genes (732): AADAC, AATF, ABCA2, ACSF2, ACSL1, ACSL4, ACVR2A, ADAMTS10, ADAMTS13, ADAMTS14, ADAMTS17, ADAMTS3, ADAMTS5, ADAMTS8, ADGRB1, ADGRD2, ADGRG1, ADPGK, ADPRHL1, ADPRS, ADSS2, AEBP1, AFF1, AFF2, AGBL1, AGO1, AGRN, AHDC1, AKAP9, ALDH18A1, ALDH4A1, ALPL, AMOTL2, ANGPTL4, ANKRD6, ANKRD9, ANO5, ANPEP, APCDD1, APPL2, ARHGAP19, ARHGAP39, ARHGEF12, ARHGEF17, ARHGEF9, ARID1B, ARPP21, ASAP3, ASTN2, ASXL1, ATF4, ATXN1, AUTS2, AXL, B3GAT2, B4GALT1, BAIAP2, BARD1, BBS4, BCL10, BCL11A, BCL2, BCL2L11, BCL6, BCL9L, BCOR, BCR, BEGAIN, BICD2, BID, BLM, BLTP3A, BOC, BSN, BTBD6, C1QTNF2, CA2, CA6, CABLES1, CACHD1, CACNA2D2, CACNA2D3, CADM1, CADM3, CAMK1D, CAMKK2, CAPN11, CAPN15, CASKIN2, CASTOR1, CASZ1, CCAR1, CCDC102A, CCDC12, CCDC3, CCDC92, CCN1, CCND1, CD81, CDH11, CDK14, CDK15, CDKL5, CDON, CECR2, CELF2, CELF5, CENPM, CENPP, CEP95, CERCAM, CGAS, CHN1, CHPF, CHRAC1, CHRD, CHRDL1, CHST11, CHST3, CISH, CLIC3, CLMP, CLSTN3, CNST, CNTFR, COL27A1, COL4A2, COLEC12, COLGALT2, CPA6, CPZ, CRACR2B, CREB3L1, CREB3L2, CREBBP, CRIM1, CRISPLD2, CRYBB2, CSMD2, CSNK1E, CSNK1G1, CSRNP1, CSRP2, CTBP1, CTSH, CUX1, CYP11A1, CYP1A1, CYP26B1, CYTH1, DAAM1, DACT1, DAGLA, DDAH1, DDR1, DDR2, DDX11, DENND11, DGKZ, DHRS7, DIP2C, DISC1, DLGAP1, DMRTA2, DOC2B, DPF3, DTNA, DUSP14, E2F1, ECE1, ECRG4, EFNA5, EHMT1, ELP3, EMILIN2, EMILIN3, EML1, EML4, ENGASE, ENO1, ENPP6, EP300, EPB41L3, EPB41L4A, EPB41L5, EPHA4, EPHB2, ERBB2, ESPL1, ETNK2, EXTL1, EYA1, EYA4, FAM110C, FAM171A1, FAM43A, FANCM, FARP1, FBN3, FBXL18, FBXO45, FEZ2, FGD3, FGD6, FGF13, FGFR2, FGFR3, FGFRL1, FHL3, FKBP10, FLT4, FMN2, FNDC3B, FOSL2, FOXO1, FOXO3, FOXP1, FRMD4B, FRMD7, FRMPD4, FRY, FSTL1, FZD2, FZD7, GAB2, GALNS, GALNT16, GALNT17, GALNT18, GCH1, GEM, GEMIN6, GHR, GINS2, GLG1, GM2A, GNB1, GNB5, GNG2, GPC1, GPC4, GREM2, GRIA1, GRIK4, GRIN2B, GRK3, GRM4, GSDME, H2AZ2, HDAC1, HDAC4, HDAC7, HDGFL2, HEBP2, HES5, HEY1, HEYL, HIF1A, HIP1, HIPK1, HIPK2, HIVEP3, HKDC1, HLF, HMGA2, HNRNPA1, HS6ST1, HSP90AB1, HSPA5, HSPB2, HTR4, IFFO2, IFT140, IFT81, IGDCC4, IGFBP7, IGSF3, IKZF2, IL11RA, IL17RD, IL1RAPL2, ILKAP, IMMP1L, IMPA2, INO80D, INPP4B, IPMK, IRS1, ISLR, ISM1, ISM2, ISYNA1, ITM2C, ITPKA, ITPKB, ITPR1, ITPRIPL2, JAG2, JAZF1, JMJD1C, KANK1, KCND3, KCNQ4, KCNT1, KDM2B, KHDRBS1, KIAA0586, KIF13B, KIF18B, KIF21B, KIRREL1, KLHL14, KLHL18, KLHL3, KRT19, LAMA3, LAMP5, LANCL3, LCK, LDHA, LDLRAD3, LEF1, LGALSL, LGR5, LHFPL2, LIG3, LIMS1, LIPG, LMCD1, LMTK1, LOXL1, LPP, LRBA, LRCH3, LRIG1, LRIG2, LRIG3, LRP1, LRP2, LRRC31, LRRC38, MAB21L4, MAGI1, MAML2, MAML3, MAP4K3, MAP4K4, MATCAP1, MCAM, MDGA2, MDK, MECOM, MEF2A, MEIS1, MEX3B, MFGE8, MGP, MID1, MINDY4, MMD, MOB3C, MPPE1, MPRIP, MSI2, MST1, MSX1, MTCL2, MTMR10, MTMR3, MTSS2, MXRA7, MXRA8, MYCBPAP, MYL9, MYLK, MYO5A, MYO5C, MYOC, MYRF, NAB1, NAIF1, NANOS1, NAV1, NAV2, NAV3, NBEAL2, NBL1, NCAM1, NCAPG, NCK1, NCKAP5, NCMAP, NCOA5, NECTIN3, NEK8, NEMP2, NEO1, NET1, NEURL1, NFATC1, NFIB, NHERF2, NIN, NKD1, NLGN1, NLGN3, NOS1AP, NOTCH1, NOTCH2, NPAS3, NPR3, NR3C1, NR6A1, NRIP3, NSG2, NTN3, NTN4, NTRK3, NUMA1, NUP188, NUP214, OGN, OLFM3, OLFML2A, OLFML3, OMG, OSBPL3, P2RY14, P3H2, P3H4, PACS1, PAK1, PAK5, PANK4, PAPPA, PARD3B, PARD6G, PAX6, PAXIP1, PCBP3, PCDH1, PCDH19, PCDHAC1, PDE10A, PDGFRL, PDIA5, PDIA6, PDLIM7, PFKFB4, PFKM, PGM5, PHACTR1, PHF2, PHIP, PHLDB1, PHLPP1, PIANP, PID1, PLA2G10, PLCB1, PLCD1, PLCE1, PLCG2, PLD1, PLEKHA6, PLEKHO1, PLOD2, PLPP2, PLPPR5, PLXNA2, PLXNB1, PLXNB2, PLXNC1, PLXND1, PMEPA1, PODXL2, POLD3, POLG, POU2F1, PPFIBP1, PPM1K, PPP1R16B, PPP1R9B, PRDM11, PRIM1, PRKAA2, PRKCA, PRKCD, PROCR, PROM1, PRR5, PSD2, PTCH2, PTGER3, PTGS1, PTP4A3, PTPRF, PTPRG, PTPRJ, PTPRM, PTPRS, PTPRZ1, PXDNL, QSOX1, QTMAN, R3HCC1L, R3HDML, RAD51B, RARG, RASAL2, RASD1, RASGEF1C, RASGRF1, RASL11B, RASSF3, RBFOX2, RBL1, RBM15, RBM26, RBP5, RCOR1, RDH10, RELN, RFWD3, RGMA, RGS10, RGS3, RHBDF1, RIPOR1, RND3, RNF169, RNF43, ROR1, RREB1, RSF1, RUNX1T1, RXRA, SACK1G, SAMD11, SAMD12, SATB1, SCRT2, SCUBE3, SDC4, SDCBP, SEMA3F, SEMA3G, SEMA4B, SEMA5B, SEMA6D, SEPHS1, SEPTIN11, SEPTIN9, SERPING1, SERPINH1, SESN2, SETBP1, SETD2, SGCD, SGIP1, SGSM1, SH3BGRL, SH3PXD2A, SH3PXD2B, SH3RF1, SH3RF3, SHF, SHISA2, SHISA5, SHROOM3, SHROOM4, SIN3A, SIX4, SKI, SLC13A3, SLC16A1, SLC16A5, SLC17A5, SLC23A2, SLC25A26, SLC26A7, SLC2A1, SLC2A10, SLC2A12, SLC2A5, SLC35F1, SLC38A1, SLC38A10, SLC38A2, SLC38A3, SLC39A14, SLC4A11, SLC6A6, SLC6A9, SLC7A2, SLC7A5, SLCO3A1, SLIT2, SLIT3, SMAD1, SMAD3, SMAD6, SMAP1, SMARCD2, SMC4, SMO, SMTN, SMYD3, SNCAIP, SNED1, SNX16, SNX25, SOBP, SOCS3, SOCS5, SORCS2, SORL1, SOWAHC, SOX5, SPARCL1, SPRED2, SPRY1, SRC, SRSF5, SS18L1, SSTR3, ST3GAL5, ST3GAL6, ST7, STIM2, STK38, STRA6, SUN2, SWAP70, SYDE2, SYT6, SYT7, TADA2A, TAFA3, TAGLN, TASOR2, TBL1X, TCF3, TCF7L1, TCF7L2, TEF, TEKT2, TENM2, TENM3, TFAP2A, TFAP2C, TGFB2, THBS1, THSD7B, TINAGL1, TJP3, TKT, TLE2, TLE5, TLL1, TLN1, TMC6, TMEM108, TMEM150C, TMEM178B, TMPO, TNC, TNFRSF1A, TNFSF10, TNIK, TNK2, TOGARAM1, TOP2A, TP53INP1, TP53RK, TRAF4, TRIL, TRIM9, TRIP4, TRPM1, TSC22D1, TSHZ3, TSPAN18, TSPAN4, TTC7A, TTLL11, TTPAL, TUBA3E, UBA7, UBE2T, UBTF, UNC119, UNC5A, USP36, USP43, USP44, USP53, UTS2R, VANGL1, VANGL2, VAPA, VASN, VAV2, VEGFA, VIPR1, VSTM2L, VWA5B2, WDR31, WDR76, WFIKKN1, WHRN, WIPF1, WNT2B, WTIP, XRCC5, XYLT1, YAP1, ZBTB39, ZC3H13, ZFHX3, ZMYND8, ZNF362, ZNF385C, ZNF423, ZNF462, ZNF488, ZNF521, ZNF536, ZNF609, ZNF710, ZNHIT6, ZNRF2
